Source: Rummagene, which extracts columns of genes from supplementary tables. Genes are given as human symbols even where the study used another organism, and not in the table's order.

Genes (11): C9 BBS9 C12orf57 C4A C5 SUPT20H C6 C3 PLAC8 C2 C7
Column: 41598_2024_Article_62602.nxml-Table_4-Number

Paper: PMC11111462
